Source: Rummagene, which extracts columns of genes from supplementary tables. Genes are given as human symbols even where the study used another organism, and not in the table's order.

Genes (193): ABCA1 ABCA12 ACACA AFMID AGAP3 ALG3 ALG8 ANP32B ARL6IP6 ASB15 ATAD5 BAALC BIRC5 BRCA1 BRI3BP BRMS1L CBX5 CBY3 CCDC150 CCDC74B CCDC86 CCT4 CDKAL1 CENATAC CENPS-CORT CEP41 CEP43 CHEK1 CHRNA7 COL6A2 COLEC11 COPZ1 CORT CTDSP2 CYP2U1 DCST1 DEPDC1 DGUOK DHRS13 DIAPH2 DIAPH3 DNAJC9 DNASE1 DRC8 DTYMK DUX4 DYRK3 E2F2 EIF4B ELL3 EMC3 FAM149B1 FASTKD5 FUS FUT4 GEMIN4 GEN1 GINS4 GLIPR1 GNAS GNG4 H2AZ2 H3-7 HAUS1 HAUS2 HCCS HECW2 HELLS HLF HMMR HNRNPA1 HOXB5 HOXB6 HSF2BP HSP90B1 HSPA14 IPO7 ITGAE ITGB3BP JAM2 KCNK12 KDM4A KIF20B KLC2 KNL1 LDHA LINGO1 LIPI LMO3 LRP8 LRR1 LRRC52 LRRC8C MARCKSL1 MCMDC2 MEAF6 MELTF MLX MND1 MNX1 MTA1 MTHFD1L MTUS2 MYG1 MZT2A NDUFA11 NFE2 NKAIN3 NLRC3 NPY2R NR2C2 NSD3 ORC6 OSBPL10 PANK1 PCNA PDE7B PDE9A PFDN5 PIWIL4 PLK1 POLD1 POLE4 PRIM2 PRKACB PRPH PRR11 PSMC3IP PSMG1 PTGDR2 PTK7 PTPRD QDPR RAD1 RAD51B RAPGEF4 RHNO1 RNASEH1 RPL23A RUMY2 RUMY4 SAPCD2 SBK1 SERAC1 SERF2 SGMS2 SGO1 SHF SKA2 SLC25A25 SLC3A2 SMARCA2 SMPD4 SNRPD1 SNX10 SRRM4 SRSF10 SSBP1 ST3GAL6 SUV39H2 SYNCRIP SYT16 TEX9 THY1 TICRR TMEM150C TMPO TMX2 TNRC6B TP73 TRAF3IP2 TRIM37 TROAP TSNAX TUBA4A UBOX5 ULK4 UNG USP27X USP49 UVRAG VAC14 VLDLR VWA5B2 WARS2 WDR4 ZBTB46 ZNF32 ZNF480 ZNF610 ZNF688 ZNF785 ZNRF3
Column: 12935_2017_405_MOESM6_ESM.xls-Sheet1-Unnamed_18

Genes (840): AACS ABCA7 ABHD4 ACAA1 ACAP2 ACSF2 ACSL1 ACSM4 ACSS2 ACTRT3 ACVR1 ADGRE1 ADGRE2 ADGRG3 ADORA3 ADPRM AGAP2 AGPAT4 AIFM2 AIM2 AK9 AKNA AKR1C3 ALDH1L1 ALDH3B1 ALOX5AP ALS2 AMDHD1 AMY1B AMY1C AMY2A AMY2B ANKDD1A ANKRA2 ANKRD13D ANKRD22 ANKRD42 ANKRD44 ANPEP ANTXR2 ANXA1 ANXA6 AOAH AP1S2 APOBEC3D APOBEC3H ARAP1 ARHGAP18 ARHGAP25 ARHGAP4 ARHGAP9 ARHGEF6 ARID4B ARNT ARSD ASAH1 ASPRV1 ATM ATOSA ATP6V0A1 ATP8B4 B3GALT4 BAZ2B BBC3 BBOX1 BCAS3 BCHE BCL2A1 BCO2 BIN2 BMPR2 BMX BNC2 BPI BSDC1 BTBD8 BTG1 BTG2 BTN3A1 BTNL8 C11orf71 C18orf32 C1RL C2orf15 C2orf76 C3AR1 C5AR1 C5AR2 CABS1 CACNA1G CADM4 CAGE1 CAPG CAPN3 CAPN5 CAPRIN2 CAPS CARD16 CARD8 CARF CATSPERE CATSPERT CCDC126 CCDC141 CCDC146 CCDC191 CCDC30 CCDC69 CCDC7 CCDC92 CCL2 CCL3L1 CCL4 CCL4L1 CCN4 CCND2 CCND3 CCNDBP1 CCNG2 CCPG1 CCR1 CCR3 CCRL2 CCS CCT6B CD226 CD300LF CD37 CD4 CD48 CD53 CD55 CD58 CD69 CD74 CD86 CDA CDKN2C CEBPE CELA1 CERS4 CFAP206 CFAP70 CFHR3 CFHR4 CFP CHI3L1 CHRM3 CLC CLEC12A CLEC12B CLEC2B CLEC4A CLEC7A CLHC1 CLSTN3 CNNM2 CNOT4 CNR2 CNTNAP3B CNTNAP4 COL6A6 COMMD6 COQ10A CORIN CPA3 CPEB2 CPEB4 CPQ CR1 CR1L CREBRF CRHR1 CSF3R CSN1S1 CTBS CTSK CTSO CUL7 CXCL13 CXCL8 CXCR4 CYBB CYLD CYP26C1 CYP4V2 CYTIP DAW1 DCUN1D3 DDIT4 DDX60L DEFB118 DES DGKA DHRS12 DHRS7 DHX58 DIP2A DMGDH DMXL2 DNAH1 DNAI4 DNAJC28 DNAJC4 DNASE1L1 DNASE2B DNM3 DOCK8 DPEP2 DPM3 DPYD DRC10 DRC9 DUSP10 DUSP18 DUSP6 DYNC2LI1 EFCAB9 EME1 ENDOV ENTPD1 EPG5 ERCC6 ERMN ESRRB EVI2A EVI2B EYA4 F12 F5 FAM181A FAM221A FAM8A1 FANK1 FARP1 FBXL13 FBXL5 FCAR FCER1G FCGR2A FCGR2B FCGR2C FCN2 FCRL1 FES FFAR3 FGD4 FGR FIG4 FILIP1L FLOT1 FMNL3 FMO4 FMO5 FNBP1L FOS FOXC1 FRAT1 FRY FUCA1 FUT5 G6PD GAA GAB2 GABARAPL1 GADD45A GAGE1 GAGE12C GAS7 GATA2 GBGT1 GBP2 GBP3 GCNT2 GCSAM GCSAML GDPD1 GGTLC1 GGTLC2 GH2 GIMAP2 GLIPR1 GLS GM2A GMIP GNMT GOLGB1 GPHA2 GPR132 GPR137B GPR171 GPR183 GPR34 GPR62 GPR65 GPR84 GRIPAP1 GRN GSN GSTM2 GSTM4 GSTO2 H1-2 H2BC21 H2BC5 H6PD HAGH HBB HBP1 HCK HCLS1 HCST HDHD2 HEATR5B HELZ2 HES1 HEXB HGF HIP1 HLA-E HMGCL HOMER2 HP HPGD HPS1 HRH4 HS1BP3 HS3ST3B1 HSH2D HSPA12A HSPA6 HSPG2 HTR7 HVCN1 HYAL1 IBA57 ICAM1 ICAM4 ICAM5 IDNK IDS IDUA IFFO1 IFI16 IFIT2 IFITM10 IFT80 IGIP IKZF1 IKZF2 IL10RB IL11RA IL16 IL17RA IL33R IL5RA ING4 IRF2BPL IRGM ISG15 ISG20 ITGA2B ITGAM ITGAX ITGB7 ITM2B JAML JKAMP KATNIP KCND1 KCNE3 KCNH8 KCNJ15 KCP KCTD21 KDM4A KDM7A KERA KIAA0319 KIR2DL4 KLHDC1 KLHDC7B KLHL24 KLHL32 KLHL6 KLRC4 KLRK1 KRABD2 KRCC1 KRTAP19-5 KRTAP5-9 L3MBTL3 LACTB LDAF1 LDLRAD4 LECT2 LEPR LGALS1 LGALS12 LGR4 LIG4 LILRB2 LILRB3 LIMK2 LIPA LIPE LIPJ LLGL2 LPAR2 LRG1 LRMDA LRRC23 LRRC56 LRRK2 LSP1 LTB LY96 LYG1 LYPD3 LYRM1 LYSMD4 MAB21L3 MACROD2 MAGED2 MAGEF1 MAGEH1 MAML3 MANBA MANSC1 MANSC4 MAP3K13 MAP3K8 MAPK8IP3 MAPRE3 MARF1 MBD5 MBP MEGF9 MERTK METTL9 MFSD6 MFSD6L MGAM MILR1 MINDY1 MMP25 MOB3C MPG MPP1 MPZL3 MR1 MROH7 MSH4 MSN MSRB1 MST1 MSTN MTM1 MTMR3 MX2 MXD1 MXD3 MXD4 MYH9 MYO1F MYO3A MYO5C N4BP2L1 NAALADL2 NABP1 NADSYN1 NALF1 NCF1 NCF2 NCF4 NCKAP5L NDFIP2 NEB NEDD9 NEU1 NFAT5 NLRP1 NLRP12 NME8 NMNAT1 NMRK1 NOA1 NPC2 NPHP3 NRCAM NRDC NTNG2 NUDT10 OCM OCM2 OPRL1 OR13F1 OR2B6 OR2K2 OR2M2 OR2M7 OR52I2 OR52K1 OR52K2 OR5B12 OR7D2 OR9A4 OSTF1 P2RY14 PABIR3 PADI1 PADI4 PAFAH2 PAGE2B PCDHB10 PCDHB9 PCED1B PCMTD1 PCNX2 PCP2 PCTP PDCD4 PDE1B PDE4B PDE7B PEX39 PF4V1 PIK3CG PIK3IP1 PIK3R3 PIK3R6 PILRA PINK1 PIPOX PKD2L1 PKDREJ PKIB PLAG1 PLAUR PLCB2 PLD1 PLD2 PLEC PLEKHD1 PLG PLGLB2 PLPP1 PLPPR4 PLXNC1 PMEPA1 PPARA PPBP PPM1M PPP1R3F PPP2R5B PPP2R5C PRDM1 PRDM8 PREX1 PRKCB PRKN PRMT2 PSAP PSMB9 PTH2R PTP4A3 PTPN22 PTPRC PTPRE PTPRJ PTX3 PYHIN1 RAB27A RAB27B RAB34 RAB37 RAB3B RAB3D RAB4B RAB5B RAP2B RAPGEF2 RASA4 RAX2 RBCK1 RBFOX1 RBKS RBM10 RBM41 RBMS3 RCSD1 RELB REM2 RENBP RETREG1 RFPL1 RFPL2 RFPL3 RGS13 RGS14 RGS18 RHCE RHOH RHOQ RHOXF1 RINL RNASEL RNF122 RNF146 RNF149 RNF215 RNPC3 RPL31 RPRM RPS6KA2 RSPH10B RSRP1 RTN2 RUBCNL RUNDC1 RWDD2A RWDD2B S100A8 S100A9 S100P S100Z SAA4 SACK1H SAMD9L SAMSN1 SAT1 SCN5A SDCBP SEC24D SEC31B SEL1L3 SELL SEMA3B SEMA4A SEMA7A SENP7 SEPTIN1 SERPINA1 SERPINB1 SERPINB2 SERPINI1 SESN3 SFXN3 SGK1 SGPP1 SH2D2A SH2D3C SH3BP5 SH3YL1 SHC3 SIGLEC12 SIGLEC14 SIGLEC5 SIGLEC6 SIGLEC9 SIRPB2 SIRPD SIRT4 SKIL SLC12A6 SLC17A5 SLC25A20 SLC25A45 SLC26A7 SLC2A3 SLC33A2 SLC43A2 SLC46A3 SLC4A8 SLC9A9 SLFN12 SMIM14 SMPD1 SNTA1 SNX20 SOS2 SP110 SP140 SPACA9 SPATA46 SPATA9 SPEF2 SPRY3 SPRY4 SQSTM1 ST3GAL5 ST8SIA4 STAC3 STAP1 STAT2 STK17B STK26 STN1 STRC STX11 STX1A STX3 STXBP5 SUCNR1 SYCP2L SYF2 SYNE2 SYNPO2 SYTL1 SYTL2 SYTL3 TAGAP TANK TAS2R10 TAS2R4 TAS2R5 TAS2R7 TAS2R9 TBC1D3B TBL1X TBX1 TBXAS1 TCP11L2 TERB1 TES TESK2 TESMIN TF TGFA TGIF1 TGIF2LX THEMIS2 TIPE2 TIRAP TK2 TLR1 TLR10 TM6SF1 TMC4 TMC6 TMEM154 TMEM187 TMEM273 TMEM42 TMEM45B TMEM71 TMEM8B TMOD2 TMSB4Y TMT1A TMUB2 TNFRSF14 TNFRSF1B TNNT3 TNR TNRC6B TOM1L2 TP53I3 TPTE2 TRAF3IP2 TRAF3IP3 TRANK1 TRAPPC6A TREML2 TRIM16 TRIM21 TRIM22 TRIM34 TRIM4 TRIM5 TRIM52 TRIM66 TRIM73 TRIQK TRPC1 TRPM2 TRPM6 TRPV2 TSGA10 TSPAN16 TSPAN31 TTC14 TTC38 TTN TUBA1A TXLNB TXNDC8 TYROBP UBA7 UCN UGT2A3 UGT2B10 UGT2B11 UGT2B15 UGT2B28 UGT2B4 USP3 UTRN VAMP5 VCF2 VENTX VMAC VPS13C VPS53 VSIG10L VWCE WAS WDR37 WDR45 WDTC1 WIPI1 WSB2 XCL2 XKR3 XKRX YPEL2 YPEL5 ZBED2 ZBED6 ZBTB20 ZC3H11A ZFAND1 ZFHX2 ZFYVE1 ZMAT1 ZNF154 ZNF251 ZNF277 ZNF30 ZNF322 ZNF396 ZNF425 ZNF585B ZNF641 ZNF75D ZNF77 ZNF862 ZSCAN30 ZSCAN31 ZYX
Column: 12935_2017_405_MOESM3_ESM.xls-Sheet1-Unnamed_8

Genes (512): A2ML1 ABHD12B ABHD15 ACSM3 ADAM20 ADAM21 ADGRL1 ADI1 ADM AEBP2 AFTPH AGAP2 AGK AGPAT4 AKAP1 AKNA ALDH1L1 ALKAL2 ANK1 ANKRD13D ANKRD17 ANKRD44 ARAP1 ARHGAP11B ARHGAP45 ARHGEF26 ARL4A ARL5B ARPC4-TTLL3 ARRDC3 ASB1 ASIC2 ASMTL ASPRV1 ATE1 ATF6 ATOSA ATP10D ATP2B1 ATP5IF1 ATP6AP1 BABAM2 BASP1 BAZ2B BCAN BCAR3 BCL2L1 BCL7B BDNF BET1 BICDL2 BNIP3L BRPF3 BTG1 C16orf46 C16orf82 C1RL C1orf174 C21orf91 C2orf81 C5orf34 CA7 CACFD1 CAST CCDC13 CCDC157 CCDC18 CCDC180 CCDC28B CCDC62 CCL5 CCNDBP1 CCNQ CCPG1 CCRL2 CD48 CD58 CDC42EP3 CDH13 CDR2 CEBPZ CEP250 CFAP126 CHD4 CHI3L1 CHKA CHRM3 CHRNB4 CNOT2 CNR2 COCH COG7 COL4A3 COL9A1 COP1 COPB2 CPPED1 CPT1B CR1 CSRP1 CSTPP1 CTDSPL2 CTXN2 CYFIP2 CYYR1 DCUN1D1 DDHD1 DDOST DENND11 DICER1 DLEU7 DLGAP1 DMD DMXL1 DMXL2 DNAAF4 DNAH3 DNAH8 DNAJB13 DNAJC27 DNAJC3 DNAJC4 DNMT3L DOK3 DPY19L3 DR1 DUT DXO E2F5 EDIL3 EDRF1 EFHD2 EIF3J ELAPOR1 EMC1 ENDOU ENTPD1 ENTPD3 EOLA2 EPB41L3 EPHA1 EPHX1 ERBIN ERCC6L2 ERICH1 EXOSC10 EYS FAM111A FAM117A FAM86B1 FBP2 FBXL13 FBXL18 FCGR2C FHL3 FKBP4 FKBP5 FLYWCH1 FMNL1 FOXP1 FRY FSIP1 FSIP2 FUBP3 FUT8 GABARAPL1 GABPB1 GALNT10 GALNT3 GALNT7 GALNT8 GAS6 GATA2 GATA6 GATAD1 GDPD5 GJA9 GMDS GMEB2 GNB5 GNG5 GNRHR GNS GOPC GOT1 GP1BA GSTM1 HAS2 HEBP1 HEPHL1 HEXIM1 HHIP HLA-A HMGN3 HOXA1 HOXA11 HOXA2 HPGD HS3ST3B1 ID2 IDS IFNAR2 IFT38 IFT43 IGBP1 IKZF2 IL17B IL18RAP INTS6 IQCC ISM1 ITFG2 ITGA3 ITGA6 ITGB3 KBTBD11 KCNE3 KCNJ15 KCNMB2 KCTD21 KDM2B KDM8 KIAA0825 KIF1C KIF5C KPNB1 LAMA2 LBX2 LENG8 LIX1L LPGAT1 LPP LRRC75A LRRK2 MACC1 MAD2L1 MANEA MAP3K2 MAP4K3 MAP7 MAPRE3 MAX MBNL3 MCMDC2 MCPH1 MEF2C METTL9 MIA2 MKLN1 MMADHC MMP2 MMP25 MOCS2 MROH7 MRPL23 MRPS30 MSTO1 MUC20 MXD1 MYCBP MYLK MYO16 MYO1G MYO5C MZF1 N4BP2L2 NABP1 NAGPA NALCN NCBP1 NDST1 NEGR1 NEU4 NHERF1 NICN1 NIN NINJ2 NIPBL NMT2 NOP14 NPAS2 NPEPL1 NPEPPS NQO2 NR6A1 NRDC NRSN2 NSD3 NSUN6 NUDT22 OGFR OR10J1 OSBPL10 OSGEPL1 OTUD6B OTULIN OXA1L PAAF1 PANX1 PANX2 PAQR8 PATZ1 PAXBP1 PAXIP1 PCED1B PCGF1 PCMTD1 PDE4D PDGFA PDLIM7 PELO PEX1 PEX26 PHF21A PI4K2B PIGB PIK3IP1 PIK3R3 PIK3R5 PINK1 PLCXD1 PLCXD2 PLEKHG3 POLR2E POU2F2 POU3F1 PPFIA1 PPM1A PPM1F PPM1H PPM1L PPP4R1 PRDM2 PRKAR1B PRPF39 PRR7 PRRT3 PRSS3 PSMA3 PSME4 PSMG3 PTH2R PTPN23 PTPRB PTPRC PTPRJ PTPRN2 PVRIG PYGL QDPR QKI RAB11B RAB27B RAB30 RAB37 RABL2A RAD51 RAPGEF3 RB1 RBKS RBM39 RCN1 RD3 RFPL1 RFX5 RHBDL2 RHOXF2 RHOXF2B RIMKLB RORA RPL26 RPP38 RPS6KB2 RTCA RUNX2 RUNX3 S100P SAT1 SATB1 SCAMP1 SCD SCIMP SCMH1 SEC24B SEL1L3 SELL SEPTIN7 SERHL2 SERPINA11 SERPINA9 SESN3 SETD1B SFT2D1 SHC3 SIAH1 SIPA1L1 SKAP1 SLC12A2 SLC14A2 SLC1A3 SLC22A4 SLC22A5 SLC25A53 SLC28A2 SLC2A1 SLC39A13 SLC46A1 SLC4A8 SLC9A5 SLCO5A1 SNAI3 SNRK SNX31 SOX12 SOX2 SP2 SPDYE1 SPRY4 SPTBN1 SRGN SRP14 SSTR5 ST3GAL5 STAG3 STEAP1B STIM1 STX16 STX17 STXBP5 SUGCT SV2C SVIP SYT9 TANK TAPT1 TAS2R41 TAS2R60 TBXAS1 TDRKH TES TEX261 TIPARP TK2 TMCO1 TMEM123 TMEM161B TMEM184B TMEM44 TMEM62 TMEM63A TMEM72 TMEM9B TMLHE TMPRSS11A TMPRSS11D TMPRSS11F TNFAIP3 TNFRSF14 TNRC6C TOB1 TPM4 TPRG1L TPT1 TRIM52 TRIM7 TRPV2 TSHZ2 TTC28 TTC4 TTLL3 TXLNB UBR5 UFL1 UGT2B11 UPK3B USP3 UTP11 VDR VGLL4 VPS13B VPS53 VPS9D1 WARS1 WDR81 WEE2 WHR1 WT1 WWC2 WWOX YPEL2 YWHAZ ZBTB1 ZBTB20 ZC3H12A ZC3H6 ZFAND2A ZFPM2 ZIC4 ZNF143 ZNF19 ZNF205 ZNF213 ZNF23 ZNF248 ZNF345 ZNF567 ZNF80 ZNF829 ZNF862 ZNRD2 ZSWIM8 ZYX
Column: 12935_2017_405_MOESM5_ESM.xls-Sheet1-Unnamed_18

Genes (893): AADAC ABCB10 ABCD3 ABHD17C ABL2 ABTB2 ACACA ACD ACTL6A ADAM22 ADAMTS12 ADM5 ADRB2 ADRM1 AEN AFG2A AGAP3 AHI1 AK2 AKAP1 AKAP19 ALG3 ALYREF AMDHD2 AMER1 AMPD2 ANKRD26 ANKRD35 ANLN ANP32E APOBEC3B APOL1 ARHGAP11A ARHGAP11B ARHGAP17 ARHGAP5 ARHGEF39 ARL4A ARMCX4 ASCC3 ASF1B ASPM ATAD2 ATAD3B ATAD3C ATAD5 ATP12A ATRIP ATXN7L1 AUNIP AURKA AURKC AUTS2 B4GALT2 BAG2 BARD1 BATF3 BCAT1 BCL7A BEND3 BIRC5 BLM BRCA1 BRCA2 BRD4 BRI3BP BRIP1 BRIX1 BTG3 BUB1 BUB1B BUB3 C12orf43 C1orf174 C1orf198 C1orf52 C21orf58 C9orf40 CA7 CACYBP CALML6 CASP8AP2 CAV1 CCDC121 CCDC138 CCDC15 CCDC150 CCDC34 CCM2L CCNA1 CCNA2 CCNB1 CCNB2 CCNE2 CCNF CCNK CCP110 CDC20B CDC25A CDC25B CDC25C CDC42EP2 CDC45 CDC6 CDC7 CDCA2 CDCA3 CDCA4 CDCA7 CDCA8 CDK1 CDK4 CDK5R1 CDK5RAP2 CDKN3 CDR2L CDT1 CEBPA CENPA CENPE CENPF CENPH CENPI CENPL CENPM CENPN CENPO CENPP CENPQ CENPS-CORT CENPU CENPV CENPW CEP15 CEP152 CEP250 CEP55 CEP78 CFAP221 CGAS CHAC1 CHAC2 CHAF1A CHAF1B CHEK1 CHLSN CHORDC1 CHRFAM7A CHRNA3 CHRNA5 CHRNA7 CHTF18 CIP2A CIT CKAP2L CKAP5 CKS1B CLGN CLIC4 CLN6 CLSPN CMSS1 CNTLN COA7 COL6A1 COLGALT1 COPRS COQ2 CPAP CRIP2 CSDC2 CSE1L CTDSPL2 CTNNAL1 CTSG CYB5R5 CYP27B1 DAG1 DAPL1 DARS2 DAZAP1 DBF4 DCANP1 DCHS1 DCTPP1 DDB2 DDI2 DDIAS DDN DDX11 DDX39A DEK DEPDC1 DEPDC1B DERL3 DGCR8 DGKG DGKH DHRS13 DHRS2 DHX15 DIAPH2 DIAPH3 DKK2 DLGAP4 DLGAP5 DNAJC2 DNAJC9 DNMT1 DNMT3B DOT1L DPH2 DPP4 DPYSL2 DRC8 DSCC1 DSN1 DTL DTYMK DUS3L DYNC1LI1 DYNC2I2 E2F1 E2F2 ECHDC1 ECT2 EED EIF1AY EIF3B EIF4EBP1 ELL3 EMC8 EME1 EML5 ENOPH1 ENOX2 EPB41 ERCC6L ERG ERH ERI1 ESCO2 ESPL1 EXO1 EXOSC8 EZH2 FABP5 FAM161A FAM185A FANCA FANCB FANCD2 FANCG FANCI FARSB FBN1 FBXO5 FEN1 FGD6 FGF20 FGFR1 FIGNL1 FIRRM FKBP4 FKBP5 FLAD1 FLNB FMN2 FMO3 FOXH1 FOXM1 FUBP1 FZD1 FZD8 GABPB1 GAL GAS1 GATAD2A GEMIN2 GEMIN5 GEN1 GINS1 GINS2 GINS3 GINS4 GLI1 GMNN GMPS GNG4 GNPNAT1 GP6 GPANK1 GPATCH4 GPN3 GPR19 GPSM2 GPT2 GREM1 GTF2IRD1 GTF3C5 GTSE1 GUCY2F GZMB H1-3 H1-4 H1-5 H2AC11 H2AC12 H2AC13 H2AC15 H2AC16 H2AC17 H2AC19 H2AC20 H2AC21 H2AC25 H2AC4 H2AC6 H2AC8 H2AX H2AZ1 H2AZ2 H2BC11 H2BC12 H2BC13 H2BC14 H2BC15 H2BC17 H2BC26 H2BC3 H3C1 H3C10 H3C11 H3C12 H3C15 H3C2 H3C4 H4C1 H4C13 H4C15 H4C16 H4C2 H4C4 H4C5 H4C7 H4C8 H4C9 HACD3 HACL2 HAT1 HAUS1 HAUS2 HAUS7 HAUS8 HCFC1R1 HDAC8 HELLS HERC5 HES6 HGH1 HIGD1B HIRIP3 HJURP HMGA2 HMGB1 HMGB2 HMMR HNRNPA2B1 HNRNPAB HNRNPD HNRNPDL HNRNPH3 HPDL HRAS HRCT1 HRH2 HROB HSP90AA1 HSPBP1 HSPH1 HTRA3 ID1 IFIT1 IFNB1 IFT56 IGF1 ILF3 INCENP ING2 IPO11 IRX3 IRX5 ISOC1 ITGA5 ITGB3BP ITPKA ITPR3 JADE1 JADE3 JPT1 KANK2 KAT6B KCNH2 KCNIP1 KCNK5 KCTD15 KHK KIAA1549L KIF11 KIF14 KIF15 KIF18A KIF18B KIF20A KIF20B KIF22 KIF23 KIF24 KIF2C KIF4A KIF7 KIFC1 KIT KITLG KLHL23 KLHL7 KNL1 KNSTRN KNTC1 KPNA2 LARP1B LDHA LIG1 LIG3 LIMS2 LKAAEAR1 LMNB1 LMNB2 LMO2 LOC389831 LPL LRP3 LRP8 LRRC34 LRRC8C LRRCC1 LRTOMT LTBP1 LY6K LYAR MAD2L1 MAD2L2 MAGI1 MAGOHB MAP4 MAPKAP1 MARCKSL1 MASTL MATK MCM10 MCM2 MCM3 MCM5 MCM6 MCM7 MCM8 MCMBP MDC1 MEA1 MEGF6 MELK METTL1 METTL26 MEX3A MEX3D MGP MIX23 MKI67 MMACHC MMS22L MND1 MNS1 MPO MREG MROH1 MRPL11 MRPL12 MRPL2 MRPL4 MS4A2 MS4A3 MSH2 MSH6 MTBP MTFP1 MTFR2 MTHFD1 MTTP MYBL1 MYBL2 MYO19 NAA16 NAA50 NANP NASP NCAPG NCAPG2 NCAPH2 NCBP2 NCR3LG1 NDC1 NDC80 NDUFAF4 NECTIN1 NEDD4L NEIL3 NEK2 NEMP1 NET1 NHSL1 NKD2 NOC3L NOC4L NOP56 NOS1AP NOSTRIN NR2C2AP NRGN NSD2 NTRK1 NUCB2 NUDC NUDT15 NUDT4 NUF2 NUFIP1 NUP155 NUP62 NUP98 NUSAP1 NXT1 ODC1 OIP5 OLFM1 OMD ORC1 ORC6 OTULINL OXTR PACSIN3 PAFAH1B3 PAGR1 PAICS PAQR4 PARD3 PARP2 PARPBP PASK PBK PBX3 PBX4 PCGF6 PCK2 PCNA PCNT PER2 PFAS PGRMC1 PHACTR3 PHF19 PHF7 PHGDH PHLPP2 PIF1 PIGL PIGU PIGW PIM1 PITX1 PKMYT1 PKP4 PLK1 PLK4 PLP1 PLXNA1 PM20D2 PMAIP1 PMCH PMF1 PNO1 POC1A POGLUT3 POLA1 POLA2 POLD1 POLD3 POLE POLE2 POLE4 POLQ POLR2D POLR3G POLR3H POP7 POU2F1 PPAN PPIC PPIL1 PPP1R14A PPP2R3A PRC1 PRIM1 PRKAR2B PRKDC PRPS1L1 PRPS2 PRR11 PRRG4 PRSS12 PRTFDC1 PRTN3 PSAT1 PSIP1 PSMB5 PSMC3IP PSMG1 PSRC1 PSTK PTBP1 PTPRS PTTG1 PTTG2 PUF60 PUS7 PWP2 PXN RAB23 RAC3 RACGAP1 RAD1 RAD18 RAD21 RAD51 RAD51AP1 RAD51B RAD51C RAD54B RAD54L RANBP1 RANGAP1 RBBP8 RBBP9 RBFOX2 RBL1 RBM17 RBM8A RCC1 RECQL4 RFC1 RFC2 RFC3 RFC4 RFC5 RFWD3 RGS12 RGS4 RGS9BP RHEB RIBC2 RIF1 RLIG1 RMI1 RMI2 RNASEH2A RNF138 RNF212 RPIA RPL23 RPL26 RPL6 RPS15 RRM1 RRM2 RRP1 RRP12 RRP15 RRP9 RSPH4A RTKN2 RUMY1 RUMY2 RUMY4 SAC3D1 SACK1D SACS SAE1 SAFB SAMD15 SAP30 SAP30BP SAXO6 SCARB1 SCD SCG5 SDC1 SELENBP1 SEMA3D SESTD1 SFMBT1 SFR1 SGO1 SGO2 SH3RF1 SHANK2 SHCBP1 SHMT1 SIGMAR1 SIMC1 SIVA1 SKA1 SKA3 SKP2 SLBP SLC12A2 SLC16A10 SLC1A3 SLC1A4 SLC1A5 SLC25A19 SLC25A25 SLC29A1 SLC2A5 SLC37A4 SLC38A5 SLC5A6 SLC6A1 SLC6A6 SLC7A1 SLFNL1 SMARCB1 SMC1A SMC2 SMC3 SMG9 SMPD4 SMYD5 SNRPB SOAT1 SP100 SPAG5 SPATA13 SPATA33 SPC24 SPC25 SPDL1 SPTLC1 SRGAP2 SRSF10 SRSF3 SRSF7 ST7 STAG1 STIL STK35 STMN1 STOX1 STRIP2 SUPT16H SUSD2 SUV39H1 SUV39H2 SYNCRIP TACC3 TADA2A TAF5 TAF5L TAF6L TBC1D31 TBC1D8 TBL3 TCF19 TCF3 TCOF1 TEAD3 TENT4A TFDP1 TFDP3 TFPI2 TFRC THAP4 THAP5 TICRR TIGD5 TIMCC TIMELESS TIMM10 TIPIN TJP2 TK1 TMEM106C TMEM151A TMEM191C TMEM201 TMEM74 TMPO TMX2 TNNT2 TOE1 TOMM40 TONSL TOP2A TPH2 TPI1 TPM3 TPX2 TRA2B TRAIP TRIM2 TRIP13 TRMU TROAP TSR1 TSSK2 TTC22 TTC27 TTI1 TTK TTLL12 TUBA1C TUBB2A TUBB2B TUBB3 TUBB4A TUBB4B TUBB6 TUBG1 TUBG2 TUBGCP5 TYMS U2AF1 UBAC1 UBE2A UBE2C UBE2S UBE2T UBR7 UBXN2A UCK2 UHRF1 UNC5D UNG UPF3B UQCC3 URI1 USP1 USP26 USP31 USP37 USP51 USP54 UTP18 UTP20 UTP4 VAX2 VIRMA VKORC1L1 VLDLR VOPP1 VRK2 WASF1 WDHD1 WDR4 WDR5 WDR62 WDR76 WDR90 WEE1 WFDC1 WNT10B WWOX XBP1 XRCC6 XYLB YLPM1 YWHAQ ZBTB2 ZCCHC8 ZGRF1 ZNF114 ZNF326 ZNF536 ZNF771 ZWINT
Column: 12935_2017_405_MOESM4_ESM.xls-Sheet1-Unnamed_8

Paper: PMC5340031
